Paper: PMC11398773
Source: Rummagene, which extracts columns of genes from supplementary tables. Genes are given as human symbols even where the study used another organism, and not in the table's order.

Column: medi-103-e38682.nxml-Table_2-Factor
Genes (5): ATP5PF, F2, F3, F5, F7
